Source: Rummagene, which extracts columns of genes from supplementary tables. Genes are given as human symbols even where the study used another organism, and not in the table's order.

Genes (6): GAPDH, IL6, CCL2, ICAM1, SERPINE1, TF
Column: ijms-18-02739.nxml--Target
Caption: phosphate dehydrogenase (GAPDH). Primer sequences and thermal cycling conditions used can be found in **Table 2**  Target, primer sequence, product size, annealing temperature (X), and elongation time (Y) used for quantitative real-time PCRIL-6IL-8GM-CSFMCP-1PAI-1vWFTFICAM-1VCAM-1β-actinGAPDH

Paper: PMC5751340
